Source: Rummagene, which extracts columns of genes from supplementary tables. Genes are given as human symbols even where the study used another organism, and not in the table's order.

Genes (268): WNT5B, NDRG4, ZNF410, PSMD7, LAMP5, SLC6A4, EFNB3, SYNJ1, RDH11, NSMCE3, RUSF1, PRDM10, EXOC6, ZNF223, CTSD, SHD, DNAAF9, METTL22, ALKBH5, MAFG, PRDM15, PRR36, HOMER3, SKA1, FGF14, MAP2K4, ZNF668, LRTM2, SLC2A13, ABCC1, MYH10, ZCCHC3, NARS2, KLHL10, FBXL16, MBTPS1, C11orf58, ABCD2, CELF6, FMNL1, ZNF653, AKAP8, CNFN, SPRING1, USP10, GJD2, MRM3, TXNDC16, MBD1, CILP, CLIP3, TNPO2, TMEM117, DHDH, MAPK8IP1, SP6, NUP93, ANKRD54, SYS1, SPRY3, FAM168A, SPINT2, MARK2, GARIN5A, KIAA0513, WDR74, MINDY3, NUDT10, H4C16, PPP1R37, CYB561, KCNJ11, PPHLN1, FOXRED2, YPEL2, MESP1, TNK1, LRFN1, SFTPD, SCML2, MCOLN1, PTHLH, DYM, MZT1, LSM14B, SLC39A9, TLN2, CLDN6, DMKN, ATP6V0C, QPCTL, CCDC120, RAB40B, ZSCAN29, ZNF48, CPEB1, RBP5, ITFG2, PSPN, SNCG, MPHOSPH8, VPS33B, HACD3, NF1, AACS, DDX28, GAS6, SPTBN2, CRB3, NDN, KIF3B, MOCOS, DLEU7, HRH3, INSM2, UBE2L3, CPNE7, WARS1, ZNF287, CDR2, MAGEC3, NRIP1, NECAB3, GPRASP2, GALNT16, C10orf88, BECN1, BOLA2, RINL, SV2B, MMP17, SEC23B, INTS6, TCF25, NECAB2, APBB1, NANP, GLT1D1, RNMT, RAI1, BEX5, ARPP19, MGRN1, PCSK2, GLB1L3, ATP2A3, BCAS4, ZSCAN18, ARHGAP36, P4HA3, CDH3, SPTBN4, ZNF556, C17orf75, FKBP1A, BAG5, CUX2, OTUD5, TSGA10IP, CARM1, ZXDB, IQSEC3, ADRA2A, PCSK1N, ZNF554, KLHL26, C12orf75, GAL, CACNG8, GNPTAB, SLC5A3, NIN, EXOC3L2, LEO1, TEDC2, CRHR1, POLR2E, FAM163B, ZNF563, MFSD12, PITPNM3, OCEL1, B4GALT6, AP1G2, PHOSPHO1, CCNP, EML1, SNN, DKC1, PSD, TRIM3, RBFOX2, NCR3LG1, PYGB, NAPA, TSPYL2, PRPF40B, OSBPL8, ST8SIA2, PPP6R1, C17orf100, FAM222B, MAPK6, BAIAP2L2, STX1B, HSP90B1, HPRT1, RBM20, ZNF559-ZNF177, ZNF213, JMJD6, ANO1, CSDC2, RTL10, CS, HSDL1, SCARF2, MAP1LC3A, TIMM29, RBFOX3, ZNF575, CPAP, ELAVL1, AP3D1, NHSL2, GGA3, UBE2S, LHB, POLD3, CAMKK1, FKRP, LOC102724594, CDH7, GRAMD1B, SLC68A1, PDXK, NPTXR, STRN3, LRRC4C, SART3, EIF3C, CCDC88C, METTL15, ZNF208, DACH1, SEPTIN5, KCNH3, LDHC, PKNOX1, BEAN1, CYP27B1, CACNG5, XKR7, KREMEN2, HYOU1, VPS53, OGFOD1, EDN3, RIMBP2, RAB26, STK26, KCTD13, NOPCHAP1, ST3GAL2, ANAPC7, INTS5, CLUL1, PLBD2
Column: elife-70779-fig8-data2.xlsx-Raw_enrichment_results-Unnamed_644
Caption: of the adjusted p-value of each term. See also Figure 8—source data 1 and **Figure 8—source data 2**  Enrichment results of the genes in the consensus module (colored ‘turquoise’)

Genes (267): CAMSAP3, ZNF441, TGFBR3L, MAP1LC3A, BBIP1, PNPO, EGLN2, ELAC2, ARL17A, IQSEC2, MC1R, MIEF2, CHAF1B, ARFIP2, PIGT, SPTY2D1, DESI1, ARL2BP, RBM11, SSTR3, BEAN1, LBHD1, YIPF2, PTGES3L, PLD6, YPEL1, CRTC1, DBH, NPAS1, TRIM72, PLEKHD1, LRRK2, DHPS, KRABD5, KLF5, ADCYAP1, MAP2K1, GNB1L, BFSP1, PHLDA2, HS6ST2, PRPF40B, ABR, PSMD11, GABRB3, MBOAT7, DOC2A, TNFSF9, ANXA11, ARVCF, FSD1, QTGAL, KCNA4, SV2B, DCC, HRK, SLITRK4, SIRPA, GLT1D1, FOXRED2, NRSN2, APLP2, RNASEH2B, NRIP2, PSPC1, HACD3, FAM161B, TBC1D24, MBTPS1, VTI1A, CHRM1, MEIS2, XKR7, BRAP, PDXK, LIN7B, MARK4, GID8, PIP5K1C, KLLN, KIRREL2, SYT1, UBE2G1, NLGN2, SLC39A9, NCR3LG1, ZNF382, PPP1R13B, SELENOV, TMEM186, KCNJ11, RNF6, ANKEF1, NXPH3, GRB2, LRRC37B, GNG13, PKMYT1, MAPK6, ZNF174, ST8SIA2, CASKIN1, ASGR1, TMEM132D, ADNP, DNMT3B, SUGP2, ACE, TENM4, CORO1C, ABHD8, ZNF628, USP25, RAB6A, CHAMP1, RCOR2, FLOT2, CHD3, API5, SMARCA4, INSM1, NUAK1, METTL1, ATRN, LSM14B, FBXL14, MAST1, U2AF1, AIRE, GPR137C, MAGIX, ARIH1, NUDT11, EIF1AD, EVL, CACNG4, FAIM2, MOAP1, TEX30, ATP2A3, DDX3Y, TESMIN, PLD3, PTER, TMEM272, SHANK1, KRTAP5-7, PHLDB3, KIAA0513, HSDL1, ZNF57, ZNF385C, WIZ, JSRP1, PABIR2, SPRING1, DMWD, PDPK1, SLC16A8, TMEM132C, C12orf75, KCNN4, SKA1, IFNAR1, ACTR1A, MZT1, MMP17, GAREM1, GEMIN4, ZNF675, MCTS2, PGM2L1, NKPD1, HS3ST2, ZCCHC18, TOP6BL, RDH12, H2AJ, CLSTN3, CCDC120, GID4, ZNF317, GLB1L2, SPRYD4, ZSWIM9, CACNA1C, FHOD3, CHTF8, OTUD7A, RTL5, RCVRN, AP3B2, ZFP1, RALGAPA1, NAGPA, TUBGCP4, TIMM50, PARPBP, ARHGEF9, ZNF668, SLC35A2, BICDL2, UNC13C, GSE1, MPP1, CLTC, VAC14, TXNDC11, GPRASP2, TRIM9, TPM1, NELL2, TMEM184B, MGAT5B, CATSPERG, ZNF233, SS18L1, VPS11, DGKZ, CHRDL2, KIAA0753, MYO5B, BCL2L10, CBX8, ESCO1, NF1, GPN3, PSTK, CFAP119, FBXL15, CBX7, ZNF562, TRIM3, PRICKLE1, IL11, AP4S1, ESRP2, CYP26A1, ZNF544, WDR25, CBARP, TM9SF4, ERC1, JPH4, ADAD2, DOK6, KLHL22, SLC25A23, CCDC91, CDKL5, ULK1, SULT1A4, ABCC8, FANCA, GLT8D2, SLC2A13, GDPGP1, CMTM1, LHB, BOLA2, MMP24OS, XRCC1, SCN3B, FAM174B, GPC3, MYADML2, CRHR1
Column: elife-70779-fig8-data2.xlsx-Raw_enrichment_results-Unnamed_645
Caption: of the adjusted p-value of each term. See also Figure 8—source data 1 and **Figure 8—source data 2**  Enrichment results of the genes in the consensus module (colored ‘turquoise’)

Genes (270): TIMM29, GNG2, SLX4, MATK, PMM2, STX1B, LINGO3, ZNF829, ERVK3-1, RHOT1, RTN3, LIN7A, FAM174B, EPS15L1, GSE1, SYT12, ZNF213, TPX2, BMP4, DLG4, DCLRE1A, C10orf95, MBD1, TESC, ST8SIA2, GALR2, BBC3, UBE2S, ALKBH6, SNAP25, ZC3H7A, RAB3D, AMBRA1, ATP6V0C, SLC2A14, SHOC2, HSD17B12, EID2B, GNB5, GGN, ZNF575, POLR1G, HSDL1, FLCN, CDHR1, SYNGR1, LPIN2, ADAMTS8, PDXK, CNTN1, C19orf73, BBS4, SREBF2, PLEKHD1, ASIC1, FAM216A, GATD3, KCNC1, SYP, BLOC1S3, CD163L1, CTXN1, UCHL3, USP31, DYRK1B, TLE6, SLC43A2, SFXN2, ZNF77, BEX1, RHBDL3, GPC3, KCNAB3, EFNB2, TMC2, WDR45, FBXO31, ZNF69, PABPC1L2B, KAT14, TXNRD1, TM9SF4, CACNA1H, PRMT8, KCNJ11, ACTN1, NPIPA9, RPRML, KLF5, RNFT2, ATP7B, ATP23, ARK2N, PRSS8, ANKRD42, AKAIN1, SPOP, PI4KA, BRMS1L, MYZAP, UTP4, PDXP, SIM2, SPTBN4, SPNS2, CHRNA7, FKBP4, APPBP2, ST8SIA3, PUS1, AP1M1, RPH3A, CD99L2, ZNF48, ZNF562, GTPBP3, PLA2G15, VSTM2B, SS18L1, DPAGT1, PPME1, CACNG1, OTUD5, ARL14EP, ZNF267, INTS6, B9D2, SUGP2, CALB2, ZNF222, LRRK2, GART, WFDC1, NRIP1, GABRA5, PYDC1, NAPB, RUNDC1, CMTM1, TUBB4A, TIMP2, NPIPB12, DHRS2, TIMM10B, LRRC28, LRRN4CL, RTL10, MAGED4B, PNMA8C, POLD3, CX3CL1, KCNJ14, GIT1, ATP9A, OTUB1, TVP23B, ZNF229, HRH3, ARK2C, WNT5B, MPND, NOTUM, SLC38A1, UBR7, KCNH6, GLT1D1, LOC122526780, CIAPIN1, KIF3B, HPRT1, PIP4P1, RBP4, CARS1, NRGN, CACNA1C, B3GAT1, COQ6, NCAM2, AFF2, LILRB5, KRTAP5-8, NOL4, C1QL3, POLR3B, ALG1, IGSF22, BEGAIN, TBC1D8B, PVALB, ABCC8, MAP2K1, CLEC4G, TANGO2, PDHA1, PTGR3, FBXW9, POLR2A, ATP6V0A1, VAT1L, MAPK1, SLC35D4, MCOLN1, SLC8A3, IGHMBP2, COX10, TUBB3, TBC1D16, GAS7, FLYWCH1, RTL8C, WFDC2, XRRA1, STAMBPL1, GGT7, ARFIP2, SPAG4, CDK5R1, SLC25A42, ADAD2, AKAP6, CHRNA4, MAZ, SLC35G6, SVOP, CFAP410, ADISSP, TP53BP1, MBD2, KCNJ4, SPRED1, NUAK1, AAGAB, PRR15L, ULK1, CDK8, BTBD1, SKA3, WBP11, UBE2G1, CST6, FGD1, NT5DC3, SPPL2C, CA12, TMTC1, ZNF774, BRCC3, CHST15, NECAB3, GLS2, WARS1, FARSA, ALKBH5, TDRD9, TRIB3, KLK7, PUS7L, MLST8, RIMBP2, SPIRE2, PIN1, TMEM132D, AMER1, CCDC106, CMTM4, EFNA2, BRD3OS, ZNF223, FAIM2, GNPNAT1
Column: elife-70779-fig8-data2.xlsx-Raw_enrichment_results-Unnamed_646
Caption: of the adjusted p-value of each term. See also Figure 8—source data 1 and **Figure 8—source data 2**  Enrichment results of the genes in the consensus module (colored ‘turquoise’)

Genes (269): SPRED3, HACD1, RDH13, METTL22, POLR2A, MGAT3, GCAT, GABRG3, OPCML, METTL2A, ADAM21, BSCL2, EPB41L3, UBXN6, KCND1, CALR, RIC8B, CD82, BMP4, MAGIX, ZNF875, LIPC, PRPSAP1, KCNQ2, DEF8, AS3MT, PRR36, LRRC28, CDC25B, PABIR2, TPCN2, HRK, SLC5A3, MEIS3, TMPRSS9, LRRC37A, PDPK1, C2CD2L, KREMEN2, GABRQ, HUNK, HCN4, ASIC1, PPM1F, ACOT8, SLC9A5, TCEAL1, MAP2K5, EPB41L1, FBXL14, TLE6, ST8SIA5, PSMD12, SKA1, PSMC4, SUMO3, ADRA2A, IFIT1, ASIC2, ZFR2, PNMA8B, SLC39A6, SYNDIG1L, CFAP410, GRP, SLC16A7, ZC4H2, C20orf203, ZNF584, ZNF223, USP25, CDKN3, GRK2, CAPRIN2, SERGEF, ST8SIA3, CKAP2, PYGB, GALNT9, NBR1, CABLES2, PRSS36, TM6SF1, SENP3, FOSB, KPNB1, SLC39A9, SACK1G, ZNF529, CANT1, SEZ6L2, EGLN2, LYSMD4, PUS1, SNAP29, ATG13, RPA1, RAB3D, BTBD3, SLC2A3, SPNS2, BORCS8, ADAD2, SRP54, WDR5, CHRDL2, MARK4, P4HA3, CDYL2, HS3ST3B1, THUMPD1, MEAK7, SLC68A1, CCNE1, UBE2I, EID3, ZNF263, NPTXR, TMEM132D, CCDC47, SLC12A6, POLR3B, DNAJC24, PGP, PLPPR2, RASGRP1, TIMM10B, MAGED2, ASPG, PRMT1, FBXO21, TANGO2, C16orf95, PTPN5, TMEM117, GPR173, TOM1L2, SLC2A14, CPNE6, ZNF843, LMO7, CSNK1G1, ALG11, ENDOV, APC2, CYP24A1, KIF3B, WASF3, CNTN1, SF3B2, SMPD3, POLR2C, RILP, MYBBP1A, SSTR1, MMP17, CSNK2A1, ZNF215, USP7, PTGES3, SH3KBP1, TNFSF9, MAP1LC3A, ABCC8, STIM1, ALOXE3, KCNC1, ZNF219, GSPT1, ZNF878, TNPO2, HAS1, MED31, PIN1, FAM174B, FAM117A, TCF25, GSS, TMLHE, VAT1, TXNDC16, PKNOX2, CCDC106, NALF1, SMIM10L2B, ZNF317, CCND2, NIP7, DLK1, LMTK3, EARS2, NEU3, ZNF574, DLG2, PPFIA2, UCHL3, POLR3F, EPN1, ITFG2, FRMPD3, CMTM4, GIT2, NFE2L1, DNAL4, UNC79, RMC1, NF1, MYO5A, ZNF668, LCTL, YBX2, UNC13A, CDIPT, GALR1, XRCC1, USP27X, ZFTA, LGI1, JPH3, PTPRO, HRH3, NOP56, SCO1, HLCS, MAZ, MAP1A, DYRK1B, PPHLN1, ZNF285, UBE3B, WDR25, TRAP1, SMARCD1, PABPC1L2A, TVP23B, TLE5, GID8, GATD3, C17orf75, SLC35E1, ARK2C, TNFRSF13C, HSP90B1, ARMC6, IQSEC3, IDS, UNC45A, TP53TG3D, FGF9, SLC8A3, DTX1, ZNF689, PPTC7, CCDC188, RNF121, TRUB1, OAT, SSTR3, SCAF1, SHFL, CCSER2, RAC3, ZNF180, EPS15L1, RETREG3, CIAPIN1, PHLPP2, STIP1, AMIGO2
Column: elife-70779-fig8-data2.xlsx-Raw_enrichment_results-Unnamed_647
Caption: of the adjusted p-value of each term. See also Figure 8—source data 1 and **Figure 8—source data 2**  Enrichment results of the genes in the consensus module (colored ‘turquoise’)

Genes (270): TSPYL2, SLC5A2, TUBG1, GPR137C, TLK2, LIG4, DYRK1A, DBNDD1, DCAF11, RIC8B, DENND5B, LRRC36, BAIAP3, GABRQ, LDHC, RIC3, KPTN, AP5S1, VPS35, CAPN12, MAP1S, SGCG, TRPM2, GNG3, GSS, MAP7D2, NCAN, DOC2A, LPCAT4, DUS1L, DMWD, CYGB, PPM1H, TMEM38A, ADAM21, GCH1, PRPS1, TTC39C, ZNF592, FBXO31, NECAB3, MOCOS, DLGAP4, CKMT1B, ANGPTL6, ARHGAP28, DEDD2, MMP24OS, CAMSAP3, PLK5, CNNM2, TRO, SUGT1, ZNF780A, KCNK4, CFAP410, MYCBP2, ABTB3, FAM90A1, ZDHHC13, NEURL4, DOK5, CTIF, RPA1, PKMYT1, PACS1, CALM3, ZNF132, TASP1, DBP, P2RX6, PPHLN1, RHNO1, CDK5R1, SLC6A15, FBXW8, UBE2Z, CBX6, TPBGL, CBX8, AP2A1, RNF152, LMO7, SUPT16H, TTC19, GID8, CHRNA4, SYP, USP10, ZC3H12B, ANKRD13D, TRIM72, ZSCAN5B, PLEKHD1, CUX2, ALOX15, TSHZ3, PTPRA, KCNN4, CDKN3, ST8SIA5, CSRNP2, KCNG2, POLR2C, SNCG, LIG3, TIPE1, ZNF563, LRTM2, SLC2A3, CERS3, SPRY3, NUDT11, ABAT, FXR2, TXNRD1, SYTL2, RIMBP2, TIGAR, FSIP1, SMIM10L2A, MIEF1, PIF1, EFNB3, GALNT9, SEC23B, ARL4D, LYSMD4, ZNF821, CHODL, SNAPC2, B9D1, DCC, ASB2, CYP2A6, SPINDOC, LRRC37B, SDR9C7, RCN1, RTL1, TMEM106C, RTN4R, GID4, ADPRM, EPS8L1, PDE2A, REXO5, GIT2, ZNF180, UBFD1, RTL8C, CENPN, PLEKHA5, ABCG4, BEGAIN, RTN4RL1, ERC1, ADARB1, NSDHL, NKX1-2, ACTR1A, ATRNL1, RFC5, NOPCHAP1, ZNF215, ADCY9, GINS1, ELAVL3, SACK1G, PRICKLE1, KPNA2, NEDD4L, SLC35G1, OR7D2, PRRT2, COL5A1, DOK4, ZNF567, SCRT2, LRRC37A2, HES7, MC1R, EPN1, PSMD11, AAGAB, RAD23A, KAT7, MIS18A, CDH3, TMEM179, SERGEF, ARPP19, GNG7, ZNF570, STT3A, RRM1, ELFN2, PANK1, SMIM45, POLE, SIM2, MYZAP, CACNG5, TAFA2, TIGD7, RNPS1, KCNC1, NPTN, FBXL19, RAB9B, KLHDC4, RCCD1, C17orf100, GNA11, USP12, CPT1C, SEC23A, CABLES2, RALBP1, SLC38A1, ULK1, KCTD13, TGFBR3L, ZSWIM3, MED26, ATCAY, TERF2, SLC25A42, CKAP5, EEF1A2, ATP2A2, WFDC1, CBX7, PVR, NPTX1, XRRA1, NRIP2, LTBP2, VTI1A, ZNF649, STAM, SHISA9, SKOR1, TBKBP1, CHIC1, ZNF235, ENTREP2, PRSS8, ANKRD54, ANO1, POLR1G, RTBDN, RORA, RTL8B, SMARCD1, ADAM20, FLYWCH1, HAPSTR1, VPS26B, GRIPAP1, INSM2, KIAA0513, TSPAN18, CA7, ZNF280B, PLBD2, PGM2L1, PSMC4, CELF5, SHFL
Column: elife-70779-fig8-data2.xlsx-Raw_enrichment_results-Unnamed_648
Caption: of the adjusted p-value of each term. See also Figure 8—source data 1 and **Figure 8—source data 2**  Enrichment results of the genes in the consensus module (colored ‘turquoise’)

Genes (266): PPP1R3F, DLK1, CBX4, FZR1, CDK5R1, SHANK2, UNKL, NOB1, SMIM10L2B, CCDC177, TRIM72, KCNQ2, ATP1A3, WDR45, KATNB1, SPTY2D1, CNKSR2, ZNF441, STMN3, ADAM20, KLLN, CDIPT, PNMA3, CACNB2, CBX7, ASB7, KCNC3, AMIGO2, MAP2K4, ZNF233, EEF2, CLDN6, RHNO1, TMEM191C, PPP1R12C, TSPAN9, MRTFB, MAP3K10, RORA, PGAM5, TP53I11, POU6F1, ATP2A2, RNF26, LETMD1, CBLN4, PTPRM, INSL3, GRIN2A, ANKRD27, ACYP1, SUMO3, ZNF426, LMO1, RASL11A, NCAM2, GID8, C12orf75, SPAG4, NAPA, ZNF668, DCLRE1A, TLCD3B, PFAS, DACT3, SLC47A1, CRNKL1, CORO7, THOP1, SNAPC2, KLF16, SLC9A6, TINCR, GLTPD2, RPTOR, RUSF1, WDR7, SLC66A2, CSTPP1, TMEM186, ZCCHC2, CIC, KLC2, SERGEF, MAP2K5, ANGPTL6, KIF20B, ELAVL1, TRAPPC6B, NACC1, POLE, NAB2, PDCD7, ASGR1, PUS7L, RRP7A, CTU2, MYPOP, GPR176, HSD11B2, ALDH1A2, IRS2, PPP1CA, TTC9C, MAP1LC3A, BMP4, TOMM40, VPS33B, CEP170B, TSC22D3, FERRY3, MARK2, URB1, ICAM5, SLC16A2, TANC2, ABRAXAS2, TESC, ZNF74, CDH13, HSP90AA1, ZNF653, ARL17A, ZNF335, TCP11L1, PPM1H, SGSM2, JPH3, HYLS1, FOXJ2, EID3, RTL8C, PPP2R1A, B9D1, CACNA1C, MMP17, ZNF540, SCARF2, RRAD, MFSD12, FHIP1B, SSTR2, FASN, GNAZ, CNMD, CMAS, TUBB3, PSMD7, ALOX12B, MED6, ZSCAN5A, ORC6, PRICKLE1, PCBP3, GSS, OBI1, DUSP3, WNT5B, ATF5, DPY19L2, HNRNPL, NANP, OTUB2, M6PR, ALOXE3, SLC37A1, CERS3, CYP2C8, RIC3, REM2, NDRG3, ME3, IFT38, GLB1L3, DCTN5, DHPS, OLFM1, EEF1A2, FAM110A, ZNF324B, INA, MPPE1, GNRH2, PANK2, MYO5B, KIAA0513, ARHGEF17, TLN2, KPNA2, SFXN2, GSE1, SPRING1, POLD3, HLCS, TAOK3, PHOSPHO1, SP6, CTIF, FUT1, PYDC1, GFRA1, MMP24, KLHL35, ZNF829, ABCA3, TUBG2, SACS, FOSB, GJD2, MINK1, OCEL1, PRR36, FHOD3, ZNF521, TANGO6, DRG2, TSPAN19, AMN1, GPN3, BRAP, NSMCE3, IPO4, NALF2, SYNGR1, PVR, MXRA7, AMER1, TNK1, NEU3, CATSPERZ, RADX, ABTB3, HAPLN4, NLE1, CKMT1A, NDUFAF5, MAST1, KREMEN2, CD276, IQSEC2, BRMS1L, WDHD1, ALPK3, ASIC2, BORCS8, LYPD5, PDXP, LDAF1, COL2A1, MPP3, MYCBP2, OR2C1, PRDM4, PUS1, GCH1, ADSL, DOC2B, PLD6, SAMD14, GRP, GSPT2, SIN3B, MEAK7, EIF3L, NELL1, C17orf75
Column: elife-70779-fig8-data2.xlsx-Raw_enrichment_results-Unnamed_649
Caption: of the adjusted p-value of each term. See also Figure 8—source data 1 and **Figure 8—source data 2**  Enrichment results of the genes in the consensus module (colored ‘turquoise’)

Genes (268): SOHLH1, FLRT3, PIP5K1C, PGAM5, ST8SIA2, SLC4A8, ZNF285, PCDH8, STRN4, USP10, PPP4R4, TPM1, INSYN1, BAIAP2, ST13, MMP24, HES7, OCEL1, TBC1D10C, JMJD6, EEF1A2, KITLG, LMO1, ARHGDIG, CSRNP2, FBXO33, TRIM69, NELL2, SLC41A2, MBD1, TMEM132E, PKNOX1, PPP1R9B, OBI1, PHF20, ULK1, RTL1, CHORDC1, XKR7, PYDC1, RAE1, BAIAP2L2, PRDM11, DDA1, TGFBR3L, MINK1, NXPH3, RINL, PNMA6A, RAD51AP1, CSNK1D, MCAT, AHNAK2, BCR, MGAT3, FBXL14, PRKCB, LIAT1, LZTS3, PTCHD1, IER2, DLG4, ZNF597, ZBTB7A, TDRD12, TSPAN9, DPF1, ZNF441, TLL2, BICD1, PUS7L, ASPDH, HACD3, CHRNA4, GGA3, NDFIP2, CHRDL2, TLN2, RLIM, SEZ6L2, PMM2, CRYM, TGM1, FKBP4, AKAP10, CDT1, USP27X, ARK2C, CDKN3, SLX4, CSNK1G2, ZGLP1, NAPB, TTC9, TMEM106C, ZNF48, ZFR2, SMIM10L2A, SGSH, CCKBR, NETO1, C16orf95, TM2D3, RNFT2, RAB12, DLG3, FAM168A, GGT7, PDCD11, PRMT8, HAS3, SMIM10L2B, ST8SIA1, ARHGEF7, PRSS36, ZBTB45, GLG1, HTR7, DPY19L2, TMEM223, MC4R, FLCN, HDIP1, RBM23, GLCE, CPAP, AFG3L2, SLC8A3, CDIN1, SPAG4, FGD1, DYRK1A, YPEL1, NECAB2, NFE2L1, KLHL22, LHB, ACP2, PRDM4, MESP1, HSD11B1L, PAFAH1B3, MYH10, PFKM, FBXW9, ZFP28, HECTD4, GRIK5, NSF, TTC9B, SYNGR1, ASB7, RORA, ANAPC7, CARMIL2, SRC, RSPO4, RCOR2, MAPK3, BECN1, ZNF213, NOVA2, ZNF473, TRIM66, CLPTM1, ZNF843, GABARAPL1, RTL9, ARSG, AS3MT, NUAK1, DYM, NXPH4, CDK5R1, ATF7IP2, CDIP1, ZNF875, SPMIP5, FAM216A, MNT, NCAN, NLGN2, ZSWIM9, FBXO34, ZNF563, LNX2, SKOR1, LDOC1, PARN, FARSA, MAGED4B, CSTF3, CCNF, KICS2, RBFA, GLB1L2, LDHC, MPP3, TNFRSF11A, CAMTA2, SSTR1, PDE2A, ZNF554, NECAP1, FBXO21, CTXN1, AR, DDX25, GCAT, PPP1R37, ZNF45, PRNP, PANK1, EXOSC6, OPA3, CCNP, IL17RA, MED6, USB1, AP2B1, ATRNL1, KLHDC4, DNAJC28, SPATC1L, ARHGAP44, USP2, TPBGL, ICAM5, PKMYT1, ZNF610, ASIC2, EIF2AK4, RNF128, MAPK8IP3, TM6SF2, GALNT9, APP, ANO5, MIEF2, STMN3, ESRRB, MAP6, SKIDA1, CHRNA7, CCDC47, SUDS3, ANKLE2, TAF4B, CNIH2, PTGIS, PIN1, MMP21, MAST3, ZNF582, KRABD5, TRAF3, SLC9A5, ADARB1, DNAJC5, MPP2, OR7D2, ESRRA, DEF8, WSCD2, MAGIX, IGSF22, WDHD1, SYT5
Column: elife-70779-fig8-data2.xlsx-Raw_enrichment_results-Unnamed_650
Caption: of the adjusted p-value of each term. See also Figure 8—source data 1 and **Figure 8—source data 2**  Enrichment results of the genes in the consensus module (colored ‘turquoise’)

Genes (265): PCNT, DLGAP4, PRMT8, MPHOSPH8, CALR, SLC26A11, CREB3L3, ZFP28, ZNF223, ARL4D, FOXK2, RBM12, ZNF562, DGAT2, B4GAT1, CDS2, PNMA6F, ZNF574, SLC7A1, PPP1R37, STMN3, CALHM1, KIAA0513, NUDT4, GTPBP3, FAM90A1, MAPK1, NDUFA9, PLD3, AARS1, MANSC1, VPS53, BUB1B, LSM12, ASB8, BTBD2, MMP15, MBTPS1, RTBDN, LRFN5, PPTC7, FDX2, TRAP1, PAK3, FAM174B, MESP2, SCG5, LRTM2, RPS6KA4, PYDC1, ACOT9, FBXO31, SKA1, GPN3, MGAT3, LRRC4B, PVALEF, GGN, HSD11B2, CD99L2, TEKT5, KIF23, GRB2, MAP3K9, C17orf107, MYO5B, RAB6A, KIF20B, ZC3H7B, C2CD5, MAGED2, ZNF689, FRMPD3, MFSD11, TUBA8, CHTF8, PCBP3, NETO2, VAMP2, QPCTL, PARD6A, VPREB3, UROS, PRMT5, EEF1A2, ITFG2, CACNG3, THY1, CDH7, IRF2BPL, CACNA1A, TMEM117, SLC35F4, GCH1, BICDL2, FBXW9, KSR2, FAAP24, ANKRD54, POLR2A, WSCD2, ADNP2, XRRA1, R3HDM2, ZNF263, NHSL2, GGNBP2, POLE, FIGNL2, PNMA8A, PITPNM1, MAP2K1, SEH1L, DNAJC5, CBFA2T3, XPOT, TPM1, OTUB1, PDZD9, MIEF1, SSTR2, ARHGEF17, CTU2, HSPA12A, PTGR3, ATP2B3, MEIOB, EEF2, KIAA1549L, RAB22A, WDR74, MADD, ZNF267, KCTD1, KCNC3, MEIS2, HSP90AA1, KCNJ14, ZNRF1, SYT13, YJEFN3, ZNF69, HAPLN4, GSS, AMN, MATK, TMEM184B, SORD, SYP, FBXO34, TMEM74B, PRR19, FANCF, PGAP6, SLC9A6, NUDT10, MTCL1, KIF11, PARP11, USP7, PI4KA, ZNF534, ABHD8, OLFM4, NPIPA2, JAG2, SEC23A, NDFIP2, NRIP3, KCTD13, PIK3R2, KAT7, HPX, ZNF843, POU6F1, ZNF569, MPPED1, BLOC1S3, MED6, ATP8A2, CYP1A1, SHFL, TIMM50, RPH3A, ZMYM3, CSNK2A2, MMP24, ST8SIA5, MED9, SYNDIG1, NUP88, ADAMTS5, NPAS1, LIN7B, TP53TG3D, CAMKK1, PTPN5, MGRN1, ZNF77, WNT3, VSTM5, XYLT2, ANKLE2, KLHL1, ZNF229, DDRGK1, NOPCHAP1, SPTY2D1, CNNM2, SACK1G, LIG3, GFRA1, PCSK2, TRIM66, TTC9, SMIM10L2A, USP22, ELAC2, VSTM2L, KLHL35, TM9SF3, ZNF830, RABGGTA, SCN4A, CORO1C, MLLT1, KCNJ6, PUS1, ARHGDIG, KIF3B, COMMD3, KCNT1, B4GALT5, TM2D3, GPR173, HRK, COL2A1, IFT38, DNM1L, ZDHHC15, B3GAT1, U2AF1, GAS7, SLC38A1, CCNP, ASIC2, SRRM4, BRSK1, YBX2, RAP1GAP2, SLC5A3, TBC1D24, TEX29, UBE2Z, ZNF512B, ZNF470, TUNAR, POLR3B, KICS2, SPAG4, SLITRK1, ELAVL1, ZCCHC3, CDON, HERC1
Column: elife-70779-fig8-data2.xlsx-Raw_enrichment_results-Unnamed_651
Caption: of the adjusted p-value of each term. See also Figure 8—source data 1 and **Figure 8—source data 2**  Enrichment results of the genes in the consensus module (colored ‘turquoise’)

Genes (267): GEMIN4, FBXO33, GRIK4, AP3D1, ZKSCAN2, NUMBL, KLHL1, CCDC184, SVIP, NTHL1, CELF1, ZNF570, TMEM191B, SPMIP5, MYPOP, LCTL, LBHD2, FGF13, RAB40B, YIPF2, SLC35C1, BCAS4, MBD2, PPME1, TTC9, YJEFN3, ASPDH, ZBTB7A, LRRC37A3, GFOD2, EIF3L, SLITRK5, PLD3, ZNF468, DISP2, SLC25A41, RNF6, NOP9, C19orf73, GSE1, CPLX3, RASGRP1, FIGNL2, NEURL1, NONO, NDRG3, GABARAPL1, GNS, CA12, RTL5, GLCE, BCAT1, DOC2B, SLC35F4, CAMKK1, MEGF8, SLX4, HSDL1, CFAP119, TRIB3, DNAAF9, CSNK1G1, PANX1, IGSF5, PDZD8, ATP2A3, PGAM5, CYTH2, SART3, SHF, FBXW8, STRN4, TNPO2, SLC12A6, DUSP3, BORCS5, TLE6, CCND2, RBM12, CHRM1, DOC2A, RAB11FIP3, GALR2, MRPL42, ADAM12, CDH2, RFC5, PDE4A, CAMTA2, TRIM3, MARS1, PTF1A, GGNBP2, ZNF830, PSMC4, FAM168A, DACT1, TVP23A, PARP11, MMP24OS, UTP4, DOK6, PKP2, MEIS3, TRPC5, NRIP2, ACVR1B, ZDHHC13, TEF, ANKRD24, C12orf75, DZIP1, ATP6V0C, CAMSAP1, IQSEC3, RPRML, RPUSD4, UBL3, HTR7, MIEF1, SPRED3, RRP1B, LRRC28, TIGD7, CTIF, ITFG1, TOM1L2, PNPLA5, OR2C1, EPN3, NRIP3, TMX3, CACNA1C, NOMO1, NUDT14, SLIT1, DHPS, SMIM17, IL17RA, NRXN2, CDT1, RGS6, ZNF839, ST3GAL2, KCNA1, EIF2S3, MPHOSPH8, ZFP92, NUDT11, TTI1, PHF20, CUX2, GABRQ, PPP1R3E, SOX1, ICAM5, RIC8B, PFKM, ZFP1, MBD1, DNAJC5, UBE3B, STMN3, NEURL4, PDE4C, ITGA3, RALBP1, TP53TG3D, ATRX, CFAP20, IL11, GNAS, PGAP6, C2CD4C, FLRT1, ACY3, GALR1, ZNF843, GLYR1, TRO, ADCY9, ZNF778, CCT8, SENP3, NDRG4, WDHD1, MAP1S, COG1, FSCN2, NPTX1, TSPYL2, IPO7, COX10, TSC22D3, ARHGDIG, WNT11, TCEA2, DEDD2, ENTPD6, EXOC6, RAD23A, PPM1F, FANCM, SCO1, FBXO3, G6PC3, NUDT10, NOS2, MAST1, JPH3, PTPN5, SNPH, PNCK, PSPC1, IGLON5, CILP2, XPOT, SAMD10, SNAP29, RNMT, POLE, SGSM1, SLC29A2, DNMT3B, DACH1, CIT, RUSF1, SIM2, ZDHHC22, DDA1, WDR88, HAPSTR1, PHOSPHO1, VPS35, RPAIN, MARK4, COL6A1, GSKIP, NKPD1, POLR3F, CACNA1I, MAP3K9, NELL2, SHFL, NLE1, ZFR2, ZSWIM4, DNAL4, LRRC49, DTX1, ZNF180, GDPD5, ADAMTS10, AMIGO2, DHRS11, GDPGP1, INA, B9D1, TK1, FAM216A, PFAS, CTCF, EEF2K, ZNF470, CHGB, UQCC1, NEU3
Column: elife-70779-fig8-data2.xlsx-Raw_enrichment_results-Unnamed_652
Caption: of the adjusted p-value of each term. See also Figure 8—source data 1 and **Figure 8—source data 2**  Enrichment results of the genes in the consensus module (colored ‘turquoise’)

Genes (270): EDN3, DLGAP4, BICDL1, JSRP1, FARSA, POLR1G, POLR3E, GINS3, THNSL1, ATP2A2, MAP6, HSPA12A, ADAD2, SHD, TMEM250, CREB3L3, LRP3, LOC102724200, MAST1, TIMM29, PITPNM3, SLC7A4, KLHDC4, PABPC1L2B, SLC37A1, CREBL2, FXR2, LRFN5, UBE2S, ST8SIA3, ERC1, ABCD2, GOT2, EIF5, ZNF174, ZNF778, STIP1, STN1, TOMM40, TAMALIN, FDX2, RRN3, LDOC1, GID4, PGAP6, LIG3, SHISAL1, ORC6, KBTBD4, MAP3K10, KLHL13, PNCK, GTPBP3, ZNF774, DZIP1, HIPK4, CACNA1G, GRIN2A, PIF1, MPP3, SSBP4, EIF2S3B, TUBA8, GVQW3, FKBP4, DBP, TRMT6, TRAF3, SLC25A17, AFF2, TAOK3, ABR, PIP4K2C, SEZ6L, CORO7, SLC22A17, PDXK, PKD1, MAGEL2, PPTC7, DDX54, LPCAT4, THAP11, CIC, AP2B1, DCAF4, INSYN2A, HERC1, TPBGL, F7, QTGAL, FBXO34, ULK3, CERS3, SPAG4, MZT1, ZNF519, SLC38A1, NUDT11, HDX, TESC, SHC2, RTN3, RGS6, NGB, KCNA5, FTCD, NSDHL, ATP9A, RBBP9, PHKB, VPS35, NDEL1, CYP46A1, DGCR6, ATP2A3, DNAJC5, VSTM2L, TBCEL, NXPH3, ZNF280B, NAPA, NLK, THAP10, SP6, ZNF835, USP51, PALM3, VAC14, GNS, C16orf95, CORO1C, PGAM5, ACACA, FKRP, FKBP1A, KIF11, KCTD2, LANCL3, CILP2, AAGAB, KATNAL1, MYADM, KNSTRN, CDYL2, ADSL, LIAT1, P4HA3, TMEM106C, TIGAR, NANP, RNF157, CAPRIN1, GPR83, NAGPA, PPP1R9B, PGS1, PDCD11, LRRC4B, CLEC16A, TMEM191C, NHSL2, ATP1A3, CACNB3, ABTB3, FBXL19, CACNG5, CCDC34, ASB8, ZNF304, P2RX6, ERCC2, SLC32A1, CRY2, ACVR1B, KCNN1, CSNK2A1, TIAM1, CTR9, CDK8, CDKN2D, RPTOR, RAB11FIP3, TP53TG3D, CBLN2, CBX7, NECAB3, RANGRF, STX1B, ZDHHC13, MDGA2, RYR1, HDAC5, NUAK1, MAFG, ZFP3, ZNF575, FGF9, PDZD4, DCT, ADISSP, ADPRM, PBX4, RNF112, NTN4, ZNF512B, TLE5, PDPK1, ARFIP2, NAPG, SRPRA, CD226, BAIAP2L2, DUSP14, MAP3K9, GAL, KRAS, ZNF286A, NYNRIN, CARMIL2, ANGPTL6, KCNG2, B4GALT6, KIF23, RAB6A, PRMT1, GSPT2, OR2C1, NELL1, ZNF559-ZNF177, DYM, PIGQ, PSPC1, ICAM5, SKA1, KRABD5, AFG2B, CPNE7, DAAM1, HS6ST3, ANKLE2, CACUL1, DESI1, HS3ST4, IPO7, FGD1, IL13RA2, NACC1, TBC1D30, FBXW9, DPF1, RHNO1, ZBTB7A, BRAP, CCND2, RASGRP2, TERF2, GPR176, NPAS4, DYRK1A, PPP5C, TLCD3B, CYP26A1, TRAP1, FRAT1, ARMH4, TNK1, SLC25A23, SPNS2, TCEA2
Column: elife-70779-fig8-data2.xlsx-Raw_enrichment_results-Unnamed_653
Caption: of the adjusted p-value of each term. See also Figure 8—source data 1 and **Figure 8—source data 2**  Enrichment results of the genes in the consensus module (colored ‘turquoise’)

Genes (266): N4BP1, PGM2L1, XK, PRDM4, MYO5B, GOT2, SYNGR1, ARHGEF25, MTFMT, PELI3, MPPE1, CDR2, HROB, SCRT2, SLC7A4, NPIPA5, SHD, PDHX, SENP8, NR2E3, NEDD4L, PRR4, HCN2, TIGAR, FZR1, JPH3, NFE2L1, CCDC144A, TMEM191B, CRK, NPAS1, ZNF541, CATSPERG, SKA3, HS6ST3, CTU2, RPH3A, TM2D3, CDH8, MCTS2, ZNF181, NOB1, RND1, VPS35, FRAT2, FAM219B, BCR, PCNT, DGKZ, CALB2, EFNB3, FSD1, MAGED4B, TMEM145, SLK, JPH4, MAGED1, ELAC2, PEG3, SVOP, SHFL, TADA2A, NDEL1, EML1, TECTA, ZNF597, NETO1, RAB35, SEC16A, HUNK, SPOP, UBE2L3, RAB26, LSM14B, UNC45A, WNT5B, UBE2O, UNC13A, ZG16B, UBE2L5, NOTUM, RAB40C, IDS, RBM12, ZNF668, TMEM97, ITFG2, UBE2G1, PTPRE, TBC1D30, MYBBP1A, NUP88, RBP4, DCAF4, CALR, NR4A1, TAMALIN, ANO5, TNPO2, ESCO1, ARSG, CENPN, SIRPB1, RASL11A, FOSB, KLHL35, NLGN2, C2CD4C, CRB3, PPME1, MAGED2, TMED8, GATD3, KCNK4, TTC9B, SAMD10, ANKRD24, DGAT2, ALKBH5, JKAMP, DNAJA3, RTL5, ASXL3, SLC2A13, DDX28, GABRB3, ORC6, RTTN, PGRMC1, PHF20, OPRL1, AKAIN1, ZNF628, XRCC1, DGCR2, SREBF2, ZFTA, WDR44, TSPAN9, CDKN1B, TRMT61A, ATF5, CD27, MPHOSPH8, PNMA3, MBOAT7, PBX4, RITA1, ALG1, RIOX1, SPIN3, ELL, CA10, GDI1, PANK2, ADPRHL1, GPR158, CSNK1G1, FOXRED1, KIAA0753, WIF1, ASPHD2, PPP1R16B, TIMM10B, C19orf12, SLC30A4, DNAAF2, CA11, NELL1, SYT3, CPAP, NLRC3, ZNF512B, SOCS7, ZFP64, NDRG3, TIMP2, PRKACA, WFDC1, POLR3B, TESMIN, CACNA1A, PNMA8C, CAPN12, LOC102724594, BAIAP2, MED21, CAPN5, AMN, FANCM, VPS53, SUDS3, CCDC184, U2AF1, EXOC3L2, EXOC6, ANKLE2, CACNG8, SLC47A1, BAHD1, KLF5, TMPRSS9, ICAM5, GJD2, RANGAP1, ASB16, MPP2, SPATA2L, RAD51D, CDKN2D, PIK3R2, CPNE7, TVP23A, C15orf61, PRSS8, ARMC7, NOVA1, COL2A1, PLCB1, NDUFA9, MRTFA, CALHM1, TMEM184B, CARM1, DACT1, CLPTM1, FAM180B, OXGR1, SMARCA4, PDZD4, TMEM191C, CTR9, APOOL, ADCY9, IER2, MAP1LC3A, RASL10B, PABPC1L2A, EIF4G2, GAS7, POLR1G, MAP4K2, RMI2, ZNF749, HDIP1, MAGEC3, EIF3A, GRIK5, BRAP, EIF2AK4, PDZD8, SEC23B, TP53TG3D, ANAPC7, MAPK3, FBXO21, THAP11, SPTBN4, SESN3, GSG1L, NUP50, AMDHD1, SLC37A1, TMEM106C, DCC, KCNA4
Column: elife-70779-fig8-data2.xlsx-Raw_enrichment_results-Unnamed_654
Caption: of the adjusted p-value of each term. See also Figure 8—source data 1 and **Figure 8—source data 2**  Enrichment results of the genes in the consensus module (colored ‘turquoise’)

Genes (260): PAK1, CANT1, YEATS4, KRT86, STRN3, KSR2, CERK, MBD1, OXGR1, RNF24, GALNT18, CHM, TMEM121B, LBHD2, RMI2, CCDC106, AFG3L2, SLC43A2, CHD3, DIPK1B, PKNOX1, SLC35G6, EBF3, ATP8A2, FSD1, PSPC1, PLCB4, AIRE, MAP2K5, HDIP1, UBE2Z, L1CAM, NEURL1, POLD3, RAD23A, DCUN1D2, TPTE2, CHIC1, TUBB4A, ARHGDIG, LYLDT1, CBLN2, MGAT3, ALOX15, PARP6, CYGB, DTX1, KLHL42, TSPAN7, GRP, ZNF653, LTBP4, SLX4, SARM1, EVL, VAMP1, EIF4G2, PRSS36, CELF6, CACUL1, HSPH1, CDIN1, DEDD2, FJX1, PPTC7, UBXN6, RIC8B, CORO7, RBM11, FANCF, DUT, MAP6, ELK3, EDC4, TVP23B, CBLN1, CMIP, RAC3, DGCR6, YPEL1, ORC6, LENG9, SMARCA4, ASB16, MAGED4B, FAM234B, JPT1, FAM117A, SYNJ1, RPAIN, ZFYVE1, RRP12, BLCAP, CDH8, DUSP14, PPP2R5B, PDXK, EPB41L1, CYP26A1, MN1, FBXO22, RIOX1, VPS35, CITED1, GATC, NRIP2, LRRK2, ZNF48, SPIRE2, GNG7, EPB41L3, CRNKL1, MYH10, SLC35D4, HECTD4, KCNA1, VSTM2L, SRRM4, ZNF473, FLYWCH1, MEGF8, ZNF215, GEMIN7, WNT11, FBXL14, COG1, BUB1B, NOL4, LIN7B, NKRF, MEAK7, CDIP1, BAG5, SBK1, LOC122526780, BBC3, KIF3B, GRK5, GP6, FKBP11, TCEA2, SHANK1, PRSS8, ST13, ZSWIM9, IRGQ, USP31, WDR7, PHLPP2, EXOSC6, PVALEF, RAB3A, BMERB1, UCHL3, CARM1, POLRMT, RAD51, ZNF304, FKBP1A, ICAM5, NETO2, ZNF416, ESRP2, LGI1, SC5D, GSTO2, FGF9, GGT7, ZNF681, LNX2, METTL22, GEMIN4, LSM12, DAAM1, KCNG2, SACK1D, TMEM185A, PNMA8A, RTBDN, NR4A1, TNFRSF13C, SLC2A11, FXYD7, ZNF74, CATSPERZ, TIRAP, PFKM, FOSB, CACNA1A, ZCCHC12, COX11, MDGA2, GGN, FERRY3, COX10, UBE3B, RAP2A, TRO, SNN, DNAJC24, MMD, DPP3, CDT1, GRIP1, GABRA5, PLBD2, OPA3, C1QTNF4, KCNJ12, CBLN4, DNAL4, IGHMBP2, KLHDC4, CARMIL3, PNMA6A, TMUB2, GGNBP2, CNTN5, CASKIN1, SLITRK4, UBL4A, MARK4, KLHDC2, HNRNPL, KCNN1, ADGRL1, MANSC1, ACOT4, SPATA2L, ANO5, BEAN1, REX1BD, SPINDOC, BCR, GPR173, SHD, ZC3H7B, FDX2, P4HA3, SIRPA, FLCN, SCO1, WSCD2, SAMD15, SAMD10, IFT38, SPIN2B, GAD2, PDCD7, ZSWIM4, PRMT8, RASL10B, MFSD12, CCNE1, RTN1, SS18L1, CHRM4, RHBDL1, PIP4K2B, PRC1
Column: elife-70779-fig8-data2.xlsx-Raw_enrichment_results-Unnamed_655
Caption: of the adjusted p-value of each term. See also Figure 8—source data 1 and **Figure 8—source data 2**  Enrichment results of the genes in the consensus module (colored ‘turquoise’)

Paper: PMC9005191 (part 66 of 167)
